Paper: PMC12112389
Source: Rummagene, which extracts columns of genes from supplementary tables. Genes are given as human symbols even where the study used another organism, and not in the table's order.

Column: ijms-26-04849.nxml-Table_2-Biomarker
Genes (8): CCL2, CCN2, CXCL1, GAPDH, IL10, IL6, SETD2, VEGFA
